Paper: PMC11076782
Gene lists read by software from the paper's tables and supplementary files (Rummagene). Names were converted to human gene symbols, whatever the organism studied; row order is not kept.

Column: Table1.docx-0-Gene_name; Table2.docx-0-Gene_name
Genes (14): MGMT, CTNNB1, ZEB1, HIF1A, ABCC1, ABCG2, NOTCH1, CD44, NANOG, PROM1, EGFR, ALDH1A1, SOX2, ABCB1
